Paper: PMC10551897
Gene lists read by software from the paper's tables and supplementary files (Rummagene). Names were converted to human gene symbols, whatever the organism studied; row order is not kept.

Column: main.nxml--Target
Caption: residues involved in the hydrogen bond with their bond lengths in Å given in **Table 5**  Docking simulation results of key targets and active components with their residues involved in hydrogen bonding and bond length in ÅEGFRSRCSTAT3ERBB2PTK2EP300TP53AR
Genes (8): SRC AR PTK2 ERBB2 STAT3 TP53 EGFR EP300
